Paper: PMC2867805
Source: Rummagene, which extracts columns of genes from supplementary tables. Genes are given as human symbols even where the study used another organism, and not in the table's order.

Column: 1477-5956-8-18-S3.DOC-3-SIAS
Caption: considered housekeeping proteins. 251 out of 2150 spots were picked for mass spectrometry analysis. 18**3**  Additional file 3Housekeeping proteins from WJCs  Click here for file
Genes (20): PARK7 ARPC5 GSTO1 HBB ERP29 ACTG1 HSPB6 PRDX6 SPAG1 UCHL1 MYL6 PRDX3 ANXA5 ANXA4 PHPT1 GRB2 PGAM1 BAG2 NUTF2 EEF1B2

Column: 1477-5956-8-18-S3.DOC-6-ACTB
Caption: considered housekeeping proteins. 251 out of 2150 spots were picked for mass spectrometry analysis. 18**3**  Additional file 3Housekeeping proteins from WJCs  Click here for file
Genes (18): CLIC1 PHB1 ACTB COTL1 ACTG1 MVP A4GALT GSTO1 TPM1 EEF1D C6orf58 NPM1 MYL12A TPM2 GSTP1 UBE2N STMN1 TPM4

Column: 1477-5956-8-18-S3.DOC-9-ACTG
Caption: considered housekeeping proteins. 251 out of 2150 spots were picked for mass spectrometry analysis. 18**3**  Additional file 3Housekeeping proteins from WJCs  Click here for file
Genes (16): CAPG ESR1 TSNAX RCN1 PDIA6 RCN3 ACTC1 PSME3 TPT1 OAT ACTG1 PRDX2 PRDX6 PRDX4 UCHL3 AIDA
